Paper: PMC10698012
Gene lists read by software from the paper's tables and supplementary files (Rummagene). Names were converted to human gene symbols, whatever the organism studied; row order is not kept.

Column: mmc2.xlsx-Table_S1-Table_S1_The_detail_information_of_23_disulfidptosis-related_genes
Caption: Multimedia component 2
Genes (23): NDUFA11, SLC3A2, OXSM, RPN1, NCKAP1, ABI2, SLC2A1, BRK1, SLC7A11, WASF2, NDUFS1, ATF4, GYS1, NUBPL, G6PD, TKT, RAC1, LRPPRC, TALDO1, CYFIP1, SLC2A3, PGD, PRC1

Column: mmc2.xlsx-Table_S3-Unnamed_1
Caption: Multimedia component 2
Genes (715): FLRT3, SLC7A5, RGS22, RGS9, QPRT, DTNA, MARCO, MYBL2, FLG, SOX5, COL4A3, PLA2G2D, ELN, DMBT1, SLC26A7, GRIN2D, PDGFRA, KIF2C, PROX1, COL4A4, NECTIN3, FAM13C, PTPRD, COL22A1, EDN2, B3GAT2, DRC11, COL4A5, PTPN13, NPW, CFAP43, PVALB, ATP13A4, GTF2A1, CA8, ADCY5, CLIC5, RHOV, ADH6, SEMA3E, ANK2, SPARCL1, SPATA13, CX3CR1, TNFSF12-TNFSF13, CNKSR2, RASSF3, CDKL2, LRP1B, TAOK1, CRABP1, C4BPA, N4BP2, MROH7, KIF5C, ID4, KIF1A, RASEF, MFAP4, TLR3, ZNF354C, TTLL7, TREM1, GJB2, PIEZO2, PDZRN4, MASP2, SMAD9, CSF3, COL27A1, KRT5, DLG2, ZNF711, RPS6KA6, PKMYT1, LAMA2, ALDH1A3, PIMREG, CHL1, TFF3, CABCOCO1, SLITRK6, SCN4B, TM4SF19, CDH11, CENPM, TSHZ2, PLEKHH2, FAM135B, PROM1, CXCL8, PTCHD4, SLC2A3, ZNF208, PSD2, CYP4X1, PKHD1, APOE, CYP4F11, CFTR, ADAMTS12, CYP24A1, NRXN1, MUC13, F5, CGNL1, DUOX2, MACF1, GPRASP1, ARSJ, SERTAD4, HMCN1, FMO2, ERBB4, MICU3, DPY19L2, NBEA, FMO5, KIRREL1, UHMK1, DMD, CCDC68, ZNF699, KRT16, ABI3BP, EGF, KCND3, MGAT5, IGSF1, GZMB, ADGRD1, P2RY1, ESM1, ZDBF2, DDR2, TMPRSS3, SGSM1, NICOL1, SESN3, ELAPOR2, TEDC2, ACADL, FNIP2, VIPR2, SCN2B, CDT1, EDAR, PADI3, HCAR2, ACE2, ENTREP1, PPARGC1A, PCDHGA10, SCUBE2, SPOCK3, AQP9, NSG1, ABCA6, HDC, REEP6, CECR2, DIRAS2, B3GALT2, NDNF, PCDHGB3, FYB2, ZDHHC15, FRAS1, KLK11, PCDHGA11, DNAH9, HMGA2, KNDC1, MMP3, ABCC3, CHODL, MMP12, MAPK10, STC2, ADGRG2, EDIL3, PTTG1, PCDHGA6, MYRIP, GPX2, CDC25C, SORCS1, ANO1, GAS2, ZNF385B, CA9, FILIP1, ANGPTL1, PRKG1, CES1, MNX1, WNT2, ZNF695, PTPRZ1, CACNA2D1, RASSF6, SLC16A3, SLC27A6, TPX2, CFAP70, GALNT16, DCHS2, FAM184A, DLK2, SULT1C4, DLGAP5, PHLDA2, NEFL, DLEC1, APOC1, CDC20, KLHDC1, SYNPO2, AKAP12, ASXL3, PRKAA2, GPR17, CLIC6, NCR3LG1, ZNF641, CDKN3, CACNA1C, PRICKLE2, CACNA1D, F12, ARNT2, PRSS12, CXCL5, BHMT2, TOX3, TK1, PPP2R2C, SLC25A27, DACH1, RYR1, NWD1, AZGP1, IPMK, MAMDC2, BDNF, NMU, MUC15, COL14A1, LIFR, SCARA5, HEPACAM2, IGSF10, PRICKLE4, ANO5, CCNE1, TENM1, HLF, ZDHHC20, CCNT1, LAMA3, ABCC9, BIRC5, PRELP, CDCA3, MYO9A, UBE2C, VWA2, STUM, FAT3, CD70, CCDC39, TEK, TRHDE, ELOVL2, SCN9A, GRIA4, ABCA13, LCN2, FBN2, NHSL2, ZBTB16, PEG3, DCDC2, BMPR1B, SBSN, ZKSCAN8, C1QTNF7, BCHE, ZIC2, CPED1, PARD3B, AKAP6, CNTN4, CDC45, CDCA5, HHIP, CHRDL1, MT1G, GALNT5, SAPCD2, EPHA4, GALNT13, ITGA9, TROAP, CMYA5, KLC3, ECRG4, CRIPTO, MT3, FRMD3, NBEAL1, BIRC7, FHL5, ABO, NAV3, PITX1, CHST9, ZKSCAN1, CFAP126, BTBD8, KLHL11, DEFB1, KCNJ3, HCAR3, CCDC146, DDI2, CXCL6, TTBK2, SCN2A, CASQ2, ARHGAP6, CACNB4, ADAMTSL3, KLHL23, NFASC, CCDC85A, PTPRN, MGP, LONRF2, KLK8, LRRC4C, PRIMA1, SLC6A1, CXCL1, NR3C2, MME, LAMA1, CFAP221, SNCB, ANOS1, BMP3, CEP126, CYP1B1, FAM107A, UGCG, CHRM3, PARM1, MYH11, SLC5A1, ARHGAP20, BARD1, TCN1, ADGRB3, REST, DNAJC12, ITIH5, KBTBD7, ROR1, FAT2, FRY, MASP1, GPR37, PPP1R9A, PCDH19, ATP1A2, VGF, HBA2, PCDHB11, SLC1A2, RGS5, KL, IL17RD, ANGPTL4, ARHGAP36, SLC18A3, STRN, DOK6, CAVIN2, IGF2BP3, PCDHGB6, MKX, ROBO2, B3GNT4, MMRN1, SOSTDC1, BANK1, USP51, ADM, GFRA1, DNAH5, S100A8, HUNK, LMO3, DHRS2, THSD7A, NEXMIF, MTFP1, SLC2A10, SBSPON, AGMO, COLGALT2, NTRK2, MT1H, ADAM23, SLC35F1, PAEP, PCDH20, SCN7A, UBE2S, LBP, CNR1, MYLK, MTCL3, CHIT1, CYP4F3, CFAP91, GABRB3, TNNI3, SLC16A7, ZSCAN23, FREM1, CAPN8, SAA2, GREB1L, GRIN2A, LRRC66, P2RY12, IL4I1, PRODH, DDX60, PCDH7, CCL3, ZNF704, GLI2, ADAM28, NBPF15, SYT12, ATRNL1, CALML5, HAGHL, BTNL9, ADGRV1, FOSL1, DCLK1, CYP11A1, PRKG2, FABP4, PALM2AKAP2, SLC18A2, PLK1, SYT1, MMP1, PRAP1, WSCD2, FCER1A, SSTR1, SLC10A6, NEFM, PGM5, EPHA3, AR, PDE3A, EPHA7, SLIT2, TMEM150C, H3C4, TNFRSF19, BTC, ZNF471, JAKMIP3, NFATC2, TMTC1, ADHFE1, NCCRP1, DYNC1I1, MAGEA6, ALDH3A1, PKD1L2, MT1X, CSAG3, TSPAN7, MELK, TNNT1, ATP1B2, MPDZ, GDA, C3, PLCXD3, SERINC5, SPAG4, LRRK2, RUNX1T1, SCN3A, PDZD2, MAGEA12, DAAM2, KRT6A, RALGAPA2, PCYT1B, CKMT1A, ZP1, UGT2B15, MAML2, PGR, COL4A6, NPY1R, PREX2, ESRRG, ANXA10, PLSCR4, NAP1L2, RGS7BP, CCNB2, HYDIN, ADAMTS15, SEMA6D, TRPC4, IBSP, EDNRB, VGLL1, GPM6A, CDKL5, TUBB3, NBPF10, MYBPC1, MAGEA3, FABP6, AFF3, AKR1B10, FER1L6, FGF13, FAT4, PSD3, ABCG2, FAM167A, KCNK2, ATP6V0A4, SAA1, TNNI3K, HSPB8, PCDHB8, KLK10, ABCA8, EDN3, MCM10, SEMA3D, SLC2A1, NEGR1, BICC1, HDAC9, SORBS2, SPINK1, KLHL13, SLITRK5, CYP4B1, CCL18, A2ML1, ROCK2, NRK, HBA1, NRCAM, ZFPM2, MSTN, AGTR1, GAL, NPR3, GNAL, WIF1, MAPT, DUSP9, ERN1, ZMAT1, IGFL1, RASA2, GOLIM4, GALNT17, JSRP1, KIT, SLC14A1, PCDHGA2, GSTA1, CHGA, IL11, CTTNBP2, AQP4, BCL2A1, TRPM3, PCDHAC2, DMKN, CA4, MSRB3, LY6D, SLC30A2, DGKB, MCTP1, COL8A1, GRIK3, NTNG1, NCOA2, SETBP1, CYP4F12, ACTL8, FOXP2, MAP1B, SAMD12, PDK4, SEMA3A, CYP3A5, CREBRF, IL6, TMEM47, KCNT2, SPP1, PDE10A, RELN, KREMEN2, C3orf70, FUT9, NIPAL1, CAPN6, CENPW, NPAS3, MAOB, OLFM4, ZNF827, ROR2, CAPS2, ST6GAL2, ABCA9, FCGBP, AURKB, HACD2, MYOCD, FLRT2, RGPD5, DACT2, TRIL, TENM2, ITGA8, SLC7A11, MTTP, ASXL2, TRMT9B, C7, OMD, ITGA10, ABCA10, ACER2, RCC1, ADH1B, PLXNC1, SYCP2, RANBP3L, GLRB, SLC38A11, IGSF9B, HMGCLL1, CCSER1, MS4A2, RIC3, SLC4A4, COL19A1, CCDC144A, KLRG2, HIPK3, ADCY2, DNAH7, STOX2, FGF2, SLAMF9, CNTN1, LCOR, PCDHB12, ADGRL3, DCX, ITGB8, MIF, NXPH4, PDE8B, SAMD5, KRT14, S100A9, UGT1A6, H2BC9, METTL24, MYOM1, PLN, MARCHF8, PDE1C, MMP9, OGN, CNTN3, FREM2, PTPRT, SHPRH, MAP2, SERPINA3, RAPGEF6, WDR17, PAPPA, PCDHGB2, TLL1, AGR3, IL6ST, THSD7B

Column: mmc2.xlsx-Table_S4-Unnamed_2
Caption: Multimedia component 2
Genes (94): CCNB1, NKX2-1, CDK1, MYH11, BCL2, PEA15, YAP1, EGFR, TP53BP1, BAX, CDKN2A, MAPK14, CCND1, RICTOR, RPS6, ERBB3, KIT, EIF4EBP1, PRKAA1, KDR, YBX1, RBM15, TSC1, G6PD, STMN1, EEF2, CTNNB1, CDKN1A, DIABLO, ASNS, STAT5A, MYH9, ESR1, PRKCA, BCL2L11, SERPINE1, CDH3, STAT3, CHEK2, IGFBP2, COL6A1, MAPK1, CASP7, EIF4G1, ARID1A, GAPDH, RAD51, RB1, HSPA1A, FN1, AR, PDCD4, MSH6, EPPK1, PTEN, CHEK1, NOTCH1, TGM2, ERBB2, PXN, CCNE1, FOXM1, NRG1, MTOR, DVL3, CDH1, TFRC, TP53, CDKN1B, CAV1, MSH2, SRC, TUBA1B, ANXA1, COG3, CLDN7, SQSTM1, ACACA, RPS6KA1, PREX1, BCL2L1, TSC2, RPS6KB1, LCK, PRDX1, PTPN11, SYK, GATA3, BRD4, PRKCB, MAPK8, GAB2, FASN, PCNA
